Paper: PMC11868603
Gene lists read by software from the paper's tables and supplementary files (Rummagene). Names were converted to human gene symbols, whatever the organism studied; row order is not kept.

Column: 41598_2025_91582_MOESM1_ESM.xlsx-Sheet1-Supplementary_S1
Genes (1056): SSNA1, B9D2, THAP11, DUSP1, COG7, TPD52L2, PLG, KIAA1143, EIF2D, TRMT2B, SLC60A2, NUP85, GRWD1, GUCY1A1, RHOC, MRPS34, PTGES, PLCL2, MYD88, MPST, ASH2L, PLIN3, SPATA9, MUC1, TMEM177, JAK3, SNX31, MRPS27, UBE2I, MAMDC2, BCL7B, MAP2K3, APH1A, MRC1, SMARCAL1, YIPF3, DENND1B, MRPS2, CCBE1, SMIM11, RASSF4, BIN3, CERS5, TAFAZZIN, EIF5AL1, TOX, ACOT8, ZAN, TEX264, LIMD2, MUC7, ADPGK, SLC35F6, KXD1, REEP6, ARL2BP, RAB17, PGM1, MGARP, TEAD2, XKR6, CLDN6, TAC1, LGALS3BP, PCDHGA9, ARPC4, FANCA, RPS18, MOSPD3, URM1, MLST8, RHBDD2, INTS11, GLB1, NAPA, METRNL, MC4R, ATP6V0D1, FAM240C, SLC29A1, POU5F1B, PPP1R35, DDX49, TMEM59L, TRIP10, TMEM37, ATP5F1B, CLTB, ERVMER34-1, NECAP2, NR2F6, CORO6, CPNE2, MFNG, TIMM23B, ASS1, COLGALT1, OR8D4, CNTNAP5, AP1S1, EMD, SLC38A4, GATD1, DMAC2, PRMT1, BCKDK, NT5DC2, YIF1B, HGF, TSPAN33, OGDH, P4HA3, UNC119, ZNF668, DYNLT2B, SNRPA, CDC42SE1, CCR7, SLC2A1, RNF44, ADPRS, TSPAN15, CHID1, MAF1, ISOC2, TPH2, TM7SF2, NCOA7, TMEM43, KCTD18, NUDT16L1, C8G, GLMP, PEPD, EWSR1, ZNF501, FADD, ARF5, SLC66A1, PPM1J, PIN1, DDX43, NFYC, SERF1A, CERS2, E2F1, TMUB1, RAB42, GCK, SLC67A1, CCDC124, UCP2, NINJ1, RHOD, EXOC8, SLC12A8, SLC33A2, DPH7, ZFP14, ATG13, SLC25A19, ZFP64, ZDHHC12, MAPKAPK3, KCNK17, ERAL1, MCRS1, MID2, MARS1, N4BP2L1, TUBG2, DDB2, AP1M2, SLC61A1, ERI3, DDOST, RREB1, FBXL12, TAGLN2, CSTPP1, HPS5, EIF2B4, RUMY4, TBC1D17, PHKG2, GFRA3, SUMF1, CD40LG, H2BC18, RALY, GCC1, E2F4, SEC61A2, MIIP, TEAD4, TSPO, NECAP1, NABP2, SIGMAR1, NBPF15, PGP, DNPEP, EXO5, UBAC2, HDHD3, OR7G2, TECR, HMOX1, ENTPD3, FAH, MTHFD1, NME3, DMAP1, SERPING1, RTL8C, NUBP2, ZNF79, WDR86, LRRC14, DCLRE1B, HARS2, YDJC, POLR2E, ADIPOR1, C2orf76, PLAU, TSPAN11, CYB5R1, USP42, PLPP7, CHPT1, AAAS, CD4, TMEM9, SNX8, IBTK, HYAL2, MED27, RALYL, DHCR7, GMPPA, SLC25A4, RHOXF1, ACTA1, FARSA, SYNE4, SLC15A3, PABPC4L, DLG4, COPE, CDPF1, AP1M1, HMGCS1, CD248, FMC1, DIPK1C, AAMP, PRMT5, TMEM234, TRIM52, SELENBP1, DDX39A, PLEKHJ1, TRAFD1, NT5C3B, ALG1, TOMM34, PPOX, SIGIRR, RMND5B, AGBL5, FBXW9, GAPDH, GTF3C5, ARL2, PISD, WDR4, RPUSD2, DPF2, CHMP6, PDLIM7, ACAD9, SRGAP2C, RBM23, DNAJC30, EFNB2, PIGU, LMAN2L, TNFRSF10D, IL17C, CTSB, NKIRAS2, MCRIP2, ZMYND19, DPEP1, ARMCX4, NGRN, TRIM58, GDA, TMEM54, MYO1H, C1QTNF12, PLEKHS1, ELOF1, RNF185, FGF8, TCTN3, HSPBP1, PDXP, ZXDB, TRIM4, CYB561, CREB3L4, RPS19BP1, BEND7, HMCN2, ZNF16, MCM7, IGFBP2, STAT3, MAGED2, SAE1, CHLSN, TRIM56, PINX1, TMEM231, KCNK3, SLC26A11, FBXO42, COQ8B, GAL3ST3, TUBB4B, TUFM, CPNE1, CASTOR1, CCKBR, NANOG, ERP29, SRM, CRELD2, PSMA8, PGAM1, ECSIT, H2AC20, ELOVL1, PIP5K1A, TEDC2, SLC39A8, AGO4, GPR143, DCAF4, CERS4, SMG8, EMC8, PKD1L1, PCDHGA3, PTGES2, NFKBIE, NUP88, CIAPIN1, H1-3, ACTL8, CRIP2, DNAL1, FBL, FGF5, MUC13, GPN2, KIF3A, LYPLA2, PCSK1, TMED3, ISYNA1, POLD2, DNAJB5, ERCC1, SLC16A5, RYR2, SHISA5, USF1, PSMC4, ATG16L2, TNFSF11, ALDH8A1, KRT19, CD151, WWP2, RNF123, BMERB1, LRCH2, TCN2, C5orf58, IMPA2, SYDE2, ZNF174, CNPY3, ABHD4, ZNF212, TIMM17B, DOK7, SLC3A2, NCCRP1, INTS4, GPS1, TRMT1, NAT9, ABCD4, SNRPB, TPRA1, LAMB1, HSD11B2, LVRN, NAA80, CHMP1A, KIF22, ARF1, NRXN2, ZNF182, DCLK3, CXCL14, TMEM250, NMUR2, DUS2, BCL2L12, AAR2, RABGGTA, TP53I3, TMEM86B, SEPTIN4, LTC4S, TOR1B, CDCA4, TRPC5OS, NTAN1, BLCAP, PRUNE1, PMEL, EZHIP, ENDOG, XKR9, FGF19, NDEL1, TK1, PRR7, IFIH1, EEF1D, CDK10, LMAN2, BAD, PIMREG, SLC25A26, SLC10A5, DUSP18, TARS2, PCK2, TSR3, FLYWCH2, RNF126, GNG4, ACO2, TMEM248, COPS7A, TANGO2, P4HB, PLXDC1, PKD1L2, BRMS1, ANXA1, NTHL1, ATG101, HNRNPA3, MAGED4, CIB2, MRPL4, GATD3, IST1, FAAP20, UBAP1, NOL3, MAPK1IP1L, PPP1R11, MSRA, DNAJB1, C1orf94, ZNF35, GET3, PLD3, RAMP3, BEND5, NNAT, GAL3ST1, NKAIN1, GMDS, STUB1, MAST3, APOBEC3G, TMEM161A, CCNE1, DDX28, IL1R1, ATP6V0E2, UBIAD1, REXO5, ZNF207, DGCR6L, THAP3, SNX30, IFI27L1, C2orf80, PARS2, ZFAND2B, DGAT2, CCT7, C11orf68, VASP, PEDS1, GSTM1, WARS1, PCDHB4, THOC5, TMEM165, NCOA6, HPCAL1, SLC38A5, TNS3, HINFP, KLHL33, CREBRF, ZNF491, TMEM203, ZNF346, SLC25A18, MPDU1, SMAD9, GNPTG, M6PR, ERRFI1, GABRB1, ZDHHC1, DHRS11, THAP7, PGS1, RAPGEF1, TSHZ2, BLTP2, PLPP2, SDHAF1, SLC43A1, ZC3H4, TFIP11, ELMO3, NSUN5, FBLN1, AVPI1, RPH3AL, HDAC3, UCK1, SLC18A2, UTP4, CRB3, DLGAP4, ZNF624, PRSS8, P4HTM, ADRM1, MOV10, EPB41L3, TNFRSF12A, MXD3, ADI1, LDAF1, APMAP, EIF3G, PHYHD1, TPST2, CFAP300, FRAT2, TSGA10IP, FASTK, TMX2, TUBG1, RASSF1, CLDN3, DPAGT1, PSMD13, SNX17, LPAR2, ELP5, ACAA1, RPN1, LOXL3, HEY2, RFX2, GDPD2, GARIN1A, PTPRJ, IQCM, SLC35A4, ZFTRAF1, MYH13, FNDC4, AURKAIP1, ATG7, GPR108, KCNS3, COL25A1, INPP5K, CSF3R, IP6K1, PUSL1, CAMKK2, CRTAP, FAM133A, C1GALT1C1L, CCM2, PHAF1, TARBP2, CFAP77, NIT1, GRM2, TMEM120A, FEZF1, SCRN2, CAPG, CYP27A1, SYNRG, RGPD2, GCAT, OPN3, ZNF235, GPR85, MKS1, SZRD1, PYCR1, RTN3, TMIGD2, DALRD3, AMDHD2, POFUT1, TTC38, FMR1NB, POLDIP2, RIC8A, TMEM25, PIGV, HDHD5, AP4M1, CD320, ABCA6, CDK5, PRKAB1, THOC6, BFAR, MYO1C, CD99, ATP23, CCNO, DYNC2I2, GYPC, ZNF584, DGLUCY, CCND3, RPP25, UBR7, SLC75A1, PLEKHO1, PLK3, CHMP7, IRS4, PLTP, SHMT2, CDK16, NANOGP8, DBNDD1, ACOT7, IRS1, CDK9, CCNQ, AKR7A2, BHMT, MRPL49, HEXA, SLC25A1, RGS14, EFNA4, CALHM5, ZNF112, HES6, PEX19, UBE2J2, MANBAL, NCSTN, ALDH3B2, SERTAD3, SUSD3, SDHC, KRT8, SCAND1, PPP2R1A, ATG4D, SYNGR3, MFAP2, AP2M1, FAHD2A, BLOC1S3, SMAD1, DNAJC4, TMEM169, MLF2, POC1A, PPFIA1, PRKACA, PUF60, SDC4, PRADC1, MARCHF2, TMCO6, RRP7A, HTR6, UBE2Z, AGTRAP, PCDHB16, GRN, CA14, DCUN1D2, MACROH2A2, TENT4A, HM13, GSTM2, TSPAN4, IRX2, SNAP47, PCDHGA11, EIPR1, PDE1A, CACNA1E, REX1BD, USB1, CD72, TSLIG3B, PPP4C, SPC24, ELMO1, TNFSF9, AUP1, BCAS3, RASEF, CDC20, ALYREF, ZDHHC16, SYNGR2, RTP3, C4BPA, MTCH1, GOLIM4, MPG, RASL11B, WDR25, OR6C74, S1PR2, CYBA, PGAP2, PCSK5, MRPL28, RGS3, TSEN54, XXYLT1, GAMT, OR52N4, PDLIM2, TLE5, SLC25A39, NCAM1, POTEM, ACP2, APOBEC3C, MYH15, SLC29A3, ZSCAN21, KCNJ2, RHOG, PUDP, IGSF21, IPO13, SLC2A8, DQX1, DHRS1, RCE1, OMD, GCDH, PREB, LONRF2, CLPP, BRI3, PDF, G0S2, TMEM150A, UQCRC1, FOS, SAMD14, TWF2, ADISSP, MSL2, SLC44A2, YY1AP1, SLC30A1, ENO1, CBX6, HGH1, AGMAT, PRRT4, PAGE2B, WRAP53, C22orf15, SLC25A6, MON1A, DYM, ABHD6, ADCK1, ANO4, PLK1, ZNF581, TFRC, SLC2A5, RAF1, ICMT, PRRX2, KYNU, CLPTM1L, CLK3, ADA2, EXOC7, DHRS4, CYP2S1, DDX56, ZSCAN10, TRPC4AP, R3HCC1, RAB1B, TMEM222, SERF1B, COL21A1, RAB7B, ABCA3, KBTBD12, SLC25A11, TMEM141, MATN2, LHFPL3, C11orf86, ALG3, CHRNA2, MYBL2, G6PC3, MKRN2OS, PIGT, PRMT7, TMED9, ABCC8, CYBC1, MUL1, ABHD3, EPHX3, SHARPIN, CACNG3, LPIN1, TCF15, GNB2, SRC, WDR18, UNC93B1, FAM174B, NXF1, BCAT2, CFAP70, FSD1, EFS, FBXL15, SLC5A6, TRAF4, YIF1A, HYAL1, RNPS1, TXN2, SLC35H1, GALE, RAD54L2, RNPEP, RNF4, TOR2A, TXLNA, BCL7C, CDC34, WDR13, MAPK10, SNX11, SPMAP2L, TMEM109, TMEM187, IDH2, DOLK, MROH6, GORASP2, ZNF3, DIPK1B, MFAP4, ZC4H2, WDR74, CD69, ACER2, EOLA1, ABHD2, MPI, SMARCD2, GPR3, SCAMP2, ENPEP, RNF25, VLDLR, COQ4, MTMR14, MRPL12, TRUB2, H1-5, EPHA7, SF3B4, KLHDC3, P3H1, SCN1B, ZMIZ1, PENK, SMPD2, KLHL26, EDEM2, WRAP73, CFAP161, ARL4D, GRPR, FLAD1, TENT5B, ORC1, RUFY1, PGAP4, VPS72, SCAF1, FBXO2, PIPOX, CCDC69, ING4, THAP8, PMM2, LRG1, LDHA, HCFC1R1, TRAP1, ALDOC, CNP, IRS2, SUMO4, TOLLIP, ZNF251, ATP6AP1, PGLS, MVB12A, MICOS10, INTS9, FLT4, TXNDC11, SEC14L2, FOXL2, ARFIP2, CSPP1, MAT2A, SMPDL3B, MAML3, IFRD2, LTBP2, ZDHHC3, TMT1B, RFXAP, PRELP, WDR6, PIP5KL1, GTF2H1, SLC35B2, VPS35L, ZNHIT2, VMA22, LDOC1, MRTFA, ANTKMT, MAFB, B3GNT7, PDLIM4, TRMU, CREB3, NRBP1, HMBS, H1-2, GOT2, CHRNA1, FBXW5, DLX4, CMTM3, EIF5A, SLC39A3, CNN2, APEH, CHPF2, PI4KB, GANC, MROH8, PHF5A, PADI2, HMG20B, ACTB, PORCN, DDRGK1, TLCD3A, BTBD17, FOXRED1, METTL22, MPZL3, WNK4, ABHD12, MFSD2A, DOLPP1, PLN, FADS3, ACD, NDUFV1, RABL2A, ANKRD18B, OLFML3, MIF4GD, BBLN, TMED1, APOE, NT5DC3, RNF135, ACTG1, SHMT1, SLC15A2, CDK2, CHAC1, ABCC6, FASTKD4, GUK1, NAGA, TBCK, FLOT2, GSC, GALK1, CAMK2N1, LCK, RHBG
